Paper: PMC12405742
Source: Rummagene, which extracts columns of genes from supplementary tables. Genes are given as human symbols even where the study used another organism, and not in the table's order.

Column: EXD-34-e70164-s001.docx-0-Gene_symbol
Genes (27): ACTB, ALDH1A3, BAX, BCL2, CCND1, CDH1, CEMIP, CHRNA7, CLDN14, CSF2RA, CTSG, FMN2, GNG4, GPR18, ITGA9, KRT18, LCP2, MAGEA1, MCAM, NALF2, PRAME, RGS1, SLAMF7, SLCO2B1, SLCO5A1, VAV3, VIM
